Paper: PMC10741881
Gene lists read by software from the paper's tables and supplementary files (Rummagene). Names were converted to human gene symbols, whatever the organism studied; row order is not kept.

Column: cells-12-02793.nxml--Acronym
Caption: metabolizing enzymes such as lipid elongases, phospholipases, glucocerebrosidase (GCase), and acid sphingomyelinases (SMase) [14,15]. **Table 1**  Lipid metabolism enzymes described in this article and their functionSPT-1/2β-GCaseSMaseSMSCDaseELOVL 1/3/4/6/7SCD1FASNFA2HLPLHSD3B1STSPLA2
Genes (7): FASN, HSD3B1, FA2H, SCD, SMS, STS, LPL
